Gene lists read by software from the paper's tables and supplementary files (Rummagene). Names were converted to human gene symbols, whatever the organism studied; row order is not kept.

Genes (7): DNAH14 DNAI2 FOXJ1 CCNO CWH43 CFAP43 MCIDAS
Column: 381_2021_Article_5194.nxml--Gene
Caption: collected studies, 244 were excluded because they met the exclusion criteria. Full texts of **1**  Ciliary dysfunction with hydrocephalus in humansNot investigatedDNAH14SCCNOCFAP43FOXJ1MCIDASDNAI2CWH43

Paper: PMC8578171
